Paper: PMC6413948
Source: Rummagene, which extracts columns of genes from supplementary tables. Genes are given as human symbols even where the study used another organism, and not in the table's order.

Column: pgen.1007999.s011.xlsx-S4_Table-Unnamed_15
Caption: 754 genes upregulated (NCR-sensitive) and 928 downregulated (revNCR-sensitive) in proline-containing medium (see lists in **S4 Table**)  Dal80 recruitment to promoters correlates with nitrogen-sensitivity.List of the 754 genes upregulated (NCR-sensitive; column A) and 928 downregulated (revNCR-sensitive; column F) in a wild type (WT) grown in glutamine (G) or proline (P)-containing medium. Gene counts (Columns B-C and G-H), fold change (Columns D and I) and p values (Columns E and J) are indicated. Genes identified in previous screens (Column M + references in columns N-V) are indicated, and their overlap with our data (Columns K-L)(XLSX)  Click here for additional data file
Genes (9): BAIAP2, TFF2, FAT3, GLUD1, RPL3, ADH1B, GNPDA1, MDH2, BAIAP3
